Paper: PMC8595948
Source: Rummagene, which extracts columns of genes from supplementary tables. Genes are given as human symbols even where the study used another organism, and not in the table's order.

Column: mmc2.xlsx-Significant_DEGs-Significant_differentially_expressed_genes_DEGs_per_comparison
Caption: from balanced numbers of mutant and control samples from two different CRISPR experiments each (**Table S1**)  Table S1. Metadata, summary of quality control metrics, and results of differential expression analyses in different groups of mutants versus controls across an allelic series of THAP1 mutations, related to Figure 2
Genes (44): ADAMTS18 BTF3 CCBE1 CDIN1 CMKLR2 COMT DCC GALC GRIK3 HOXA9 HS3ST4 IRX1 ITIH5 LGI1 LMTK3 MAF MEOX1 MNS1 MXRA8 NEFH NME4 NOS3 PCDHB5 PCDHGB4 PCDHGB6 PCDHGB7 PCP4 PCSK2 PCSK6 POU3F4 RGPD2 SH3GL2 SLC18A2 SLFN12 SPINK5 TEK TMEM178A WNT5A ZFP3 ZNF132 ZNF596 ZNF671 ZNF785 ZXDA

Column: mmc2.xlsx-Significant_DEGs-Unnamed_2
Genes (104): ABCB1 AFAP1L2 AK9 AKT1S1 ALG12 AMT ARSD BCAR3 C9orf40 CAT CCDC25 CDH6 CELF5 CHFR CMKLR2 COL19A1 COMT CRYM DBX1 DBX2 DEDD DPH6 DPYD DUSP6 EEF1A2 EGFLAM EHD3 EPHA3 FAM110D FBXL16 FGF19 FOXB1 FREM1 FST FSTL5 FZD10 GALC GCK GFRA3 GLT1D1 GTF3C6 HAS2 HHIP HLA-B HLA-C HS3ST3A1 HS3ST4 IGLON5 IRAK1 ITPR3 KCNA3 KCNN1 KIAA1755 KIF26A LAMA4 LRRC17 LRRK2 NFATC2 NR4A2 NRG1 OLIG3 PCDHA11 PCDHGA10 PCDHGB7 PCDHGC3 PCYT1B PEX7 PKIB PLAT PLPPR5 PMEPA1 POU3F4 PTPRN2 PYGM QRICH2 RLBP1 RTN4RL2 SEMA3G SLC15A4 SLC38A4 SLC6A1 SLC6A5 SLX4IP SP8 SPP1 SYT2 TLL1 TMEM108 TMEM132D TMEM154 TMEM79 TOX2 TRABD2A TXNDC15 TZMP1 VCAM1 WIF1 XK ZNF439 ZNF502 ZNF688 ZNF736 ZNF747 ZNF785

Column: mmc2.xlsx-Significant_DEGs-Unnamed_3
Genes (5): GALC PCDHB5 PRSS56 SHISA9 ZNF785

Column: mmc2.xlsx-Significant_DEGs-Unnamed_4
Genes (10): CACNA2D1 COL6A3 GALC KLHDC7A SP5 TF ZNF138 ZNF680 ZNF771 ZNF785

Column: mmc2.xlsx-Significant_DEGs-Unnamed_6
Genes (27): ANXA1 ANXA3 CAT CCDC125 CDIN1 COL22A1 FXYD5 FZD10 GALC GLT1D1 HS3ST4 KRT8 LRP1B MS4A6A MYH2 PCDHB5 POTEF REC8 S100A10 S100A11 SLC15A4 SPINK5 THAP1 TMEM132D TNMD WNT1 ZNF785

Column: mmc2.xlsx-Significant_DEGs-Unnamed_7
Genes (341): ABCA8 ABCB1 ABTB2 ACSL1 ACSS1 ACTC1 ACTL6B ADAM12 ADAMTS20 ADAMTS8 ADAMTSL1 ADARB2 ADGRG1 ADM AFAP1L2 AHR ALK ALX1 AMER2 ANGPT1 ANKH ANKRD23 ANO1 AOX1 ARHGAP29 ARSJ ASTN1 ATCAY ATP1B2 ATXN1 BAIAP3 BDH1 BEND4 BEX5 BFSP1 BGN BICDL1 BMF BMPER C3orf80 CABP7 CACNA1G CACNA2D1 CASZ1 CAT CBLN1 CCDC169 CCDC188 CCDC33 CCDC60 CDC42EP5 CDH23 CDYL2 CEBPD CFAP77 CFLAR CLDN11 CLDN5 CLDN6 CLEC18A CLEC18B CLEC18C CMKLR2 CNGA3 CNNM1 CNTN1 CNTN3 COL23A1 COL6A3 CRABP1 CRYBA1 CSMD2 CTXND1 CUBN CYP1A1 CYP1B1 CYP26A1 CYP27A1 DACT2 DCX DIO3 DISP3 DKK2 DLC1 DLK1 DNAJC15 DNER DOCK8 DSC3 DTX1 DUSP4 DUSP6 EFCC1 EGFR ELMOD1 ELN ENDOD1 EPB41L3 EPCIP EPHA7 EPHB1 EPHB2 ESPN ETV4 ETV5 EYA2 EYA4 F3 FAM131C FAM78B FAP FGF19 FHDC1 FHIT FILIP1 FLRT1 FMN1 FOSL1 FZD8 GABRB2 GABRG3 GCNT4 GDF3 GDF6 GDNF GDPD5 GFRA1 GIPR GNG11 GPR176 GPR20 GREM2 GRHL3 GRIK3 GRIP2 GXYLT2 HAS2 HBE1 HBQ1 HHIP HIVEP3 HOXA5 HOXA6 HOXA7 HOXA9 HOXB1 HOXB9 HOXC4 HOXC5 HOXC6 HOXC8 HOXC9 HOXD3 HOXD4 HOXD8 HPDL HRK HS6ST2 IFI44L IGFBP5 IMPG2 INPP4B INPP5D INSM1 ISM1 ITGA1 ITGA2 ITGA4 ITIH5 ITM2A KANK4 KCNK3 KCNK5 KCNQ3 KCTD21 KIF26B KLHL14 L1CAM LAMB1 LIF LMX1B LRAT LRRC34 LRRC3B LRRC4C LRRC7 LTBP2 LYPD1 MAB21L2 MAF MAL2 MAMLD1 MAP6 MASP1 MEOX1 MGST2 MITF MMP24 MMRN2 MPZ MRAP2 MT2A MUC12 MUC19 MYC MYOM2 N4BP3 NEDD9 NEFM NEUROG2 NFASC NFIA NHLH2 NKX6-1 NMNAT2 NPIPB12 NPR3 NR2F1 NR3C1 NR5A1 NRG1 NRIP3 NRP2 NRXN1 NTN4 NTNG1 NTNG2 OCA2 OPCML OSMR PALM3 PALMD PAPLN PAPPA PCDHGB4 PCOLCE2 PCSK1N PCSK9 PCYT1B PDLIM3 PENK PGCKA1 PGF PIK3CD PLBD1 PLEKHG5 PLSCR1 PODN POSTN PPP1R14C PRKCG PRRX2 PTGR3 PTPN3 PTPN5 PTPRN RAB38 RARB RASEF RBFOX3 RBM20 RBP1 REM2 RFLNA RFTN1 RNF125 RTL1 RYR1 SACK1H SALL3 SCN3A SCN4B SCN9A SCTR SCUBE2 SEMA3D SGK1 SHANK1 SIGIRR SLC16A7 SLC17A6 SLC19A3 SLC38A5 SLC45A3 SLC4A11 SLC9A7 SLCO1A2 SLIT3 SLITRK2 SMOC2 SMPD3 SNCG SNED1 SORCS3 SOX10 SOX6 SP5 SPAG6 SPINK5 SPRY1 SPRY4 SRL STC1 STC2 STEAP2 SULT1A1 SYBU SYT5 TCF7L1 TENM2 TENT5A TH THBS2 THSD7A TMEM150C TMEM200A TMTC1 TNFRSF1B TNFRSF25 TNFSF9 TPBG TPD52L1 TRIM67 TRPC3 TRPM3 TSTD1 UGT3A2 VCAM1 WDR49 WNT1 WNT10B WNT4 ZFPM2 ZNF154 ZNF385C ZNF528 ZNF671 ZNF703 ZNF726 ZNF785 ZNF804A

Column: mmc4.xlsx-Joint_DEGs-Results_of_meta-analysis_with_sign_test_applied
Caption: in the same direction of expression change. All meta-analysis results can be found in **Table S3**  Table S3. Results of weighted Z score-based meta-analysis of differentially expressed genes in the p.Asn12Lys, p.Ser21Thr:het, p.Pro26Arg, p.Cys54Tyr, and p.Arg146Aspfs∗9 groups (full and sign test applied), related to Figure 2
Genes (741): AARS1 ABHD10 ABHD12 ABR ACIN1 ACOT7 ACTL6A ACTR3 ADAM9 ADAMTS7 ADGRE5 ADK AEBP1 AFG1L AGAP6 AGBL3 AIP AK9 AKAP3 AKT1S1 ALG10B ALG12 ALKBH6 ALPL ANAPC13 ANKEF1 ANKHD1-EIF4EBP3 ANKRD54 ANKS3 ANXA2R AOC2 AP1M1 AP3D1 APEX1 ARAF ARFGAP1 ARHGAP17 ARHGAP39 ARHGAP5 ARID1A ARL4D ARL6IP1 ARMC2 ARMC7 ARMCX3 ARSD ARSJ ASAH1 ASB1 ASB6 ASB7 ASCC1 ASH2L ASIC4 ASPNAT ATG16L1 ATG4B ATG4D ATG9A ATG9B ATP6V0E2 ATRAID ATXN2L B2M B4GALT3 BAG2 BCAS2 BCKDK BICRA BLTP3A BOC BRD4 BRK1 BRSK1 BRSK2 BTBD2 C12orf60 C15orf40 C17orf107 C1orf159 C1orf174 C2CD2L C2orf68 C9orf43 CA2 CA5B CABLES2 CAMK2D CAMK2G CAMLG CANX CARD8 CARS1 CAT CC2D2A CCDC124 CCDC142 CCDC171 CCDC25 CCDC69 CCDC71L CCDC80 CCDC97 CCNF CD276 CD81 CDC16 CDC25C CDC42BPB CDC42EP4 CDH26 CDIN1 CDK16 CEL CERK CFAP20DC CGN CHAC1 CHCHD5 CHCHD7 CHERP CIB2 CIC CKAP2 CLDN15 CLN5 CMTM1 CNN2 CNNM2 CNOT12 CNOT3 CNTFR COA8 COPB1 COPZ1 COTL1 CPSF1 CPSF7 CPVL CRY1 CSAD CSF1 CSNK1G2 CSRNP2 CTPS2 CUTA CXCR4 DACT1 DARS1 DCAF1 DCLRE1C DCUN1D3 DDR2 DEDD DENND11 DEPTOR DHX16 DHX30 DHX38 DIP2A DLG1 DMTN DMWD DNASE1L2 DNM2 DOT1L DPH6 DPM3 DPP4 DPYD DPYSL4 DPYSL5 DVL3 DXO ECHDC3 ECI2 ECPAS EFEMP2 EFTUD2 EHD3 EIF3G ELAVL1 ELOVL2 ENDOV EP400 EPHX4 EPN1 ERCC2 ERMARD ETAA1 EVI5L EXTL3 F8 FAM114A2 FAM13C FAM162A FAM193B FAM204A FANCA FARS2 FASN FBRSL1 FBXL16 FBXO3 FBXO36 FBXO45 FBXO46 FGD5 FGF19 FHDC1 FHOD1 FLNA FMNL3 FNDC10 FOXK2 FOXP4 FRMD8 FTCD FZD7 GADD45B GALC GALNTL6 GANC GATAD2A GATB GBX2 GCDH GCN1 GDF9 GGA3 GGACT GLI3 GLIS3 GOLGA5 GPAA1 GPR137 GPRC5B GPSM1 GPT2 GRINA GRK2 GSTM4 GTF3C1 GTF3C6 GXYLT2 H1-10 H1-2 H3-3B HACD2 HDAC4 HERC2 HES5 HEXB HIF1A HIPK2 HLCS HLTF HMG20A HMGXB3 HMMR HNRNPH2 HOXA6 HOXB8 HOXB9 HOXC4 HOXC8 HPX HROB HS3ST3B1 HS6ST2 HSF1 HSP90B1 HSPG2 HUNK ICAM5 ID3 IER5L IFFO2 IFT122 IFT74 IFT81 IKZF2 INPP1 INPP4A INPP5E INPP5J IP6K1 IRF2BP1 ITGA3 ITPK1 ITPR3 ITPRIPL2 IWS1 JDP2 JPH4 KATNB1 KCNC4 KCNIP3 KCNJ4 KCNMA1 KCTD11 KCTD17 KDM3B KDM4B KDM5C KIAA0513 KIF18A KIF26A KIF7 KIZ KLC2 KLF16 KLHDC2 KLHDC8A KLHL27 KMT2D KPNA6 KPTN KXD1 LACC1 LACTB2 LBX1 LDHB LEPROT LIN37 LOXL2 LRFN3 LRP1B LRP4 LRRC73 LTO1 LYRM1 LYRM9 LZIC MAFG MAMDC2 MAN2C1 MAP4K2 MAP7D3 MAZ MBD1 MBD6 MCF2L MCM3AP MED25 MEGF8 METTL8 MFGE8 MFSD1 MGAT3 MGAT4B MGLL MGRN1 MGST3 MICAL2 MLLT1 MLST8 MNS1 MOB3A MPDU1 MPHOSPH8 MPP2 MPZ MREG MRPL32 MRPL46 MRPS14 MRPS33 MRTFA MSANTD2 MSI1 MTA1 MTCL2 MTFMT MUC19 MVB12A MVD MVK MYL12A N4BP1 NADK NAPG NAV1 NAXD NBN NCDN NCK2 NCKAP5 NCKAP5L NCS1 NDUFA3 NDUFAF7 NEBL NELFA NELFE NEURL4 NFAM1 NFKBIA NFKBIZ NISCH NKD1 NLRP2 NOP53 NOTCH1 NOTCH3 NPLOC4 NPPC NPY2R NR1H3 NR4A1 NRARP NSD2 NSMCE1 NSMF NSUN7 NTAQ1 NUTM2E NXN OAZ1 ODF2L OGFOD3 OSBPL2 P2RY1 PABPC4L PACS2 PALS2 PAM16 PANK4 PARP2 PARP3 PATL1 PAX3 PC PCDHAC1 PCDHB6 PCDHB9 PCDHGB4 PCDHGC3 PCED1A PCNX3 PDCL3 PDHB PDPK1 PELP1 PER1 PER2 PEX7 PGP PHF14 PHF2 PHF8 PHGDH PHLDA3 PHRF1 PI4K2B PIDD1 PIGB PIN1 PIP5K1C PKD1 PKMYT1 PKN1 PLCD3 PLCG1 PLEKHF1 PLEKHG2 PLIN3 PLXNB2 PODNL1 POGZ POLE POLG POLR2M POM121 PON2 PPDPF PPP1R12B PRCC PRICKLE2 PRKCB PRMT3 PROSER1 PRR12 PRR3 PRR7 PRRC2A PRSS56 PSMB5 PTBP3 PTCH1 PTMS PTOV1 QPCTL R3HCC1L RAB1A RAD23A RAG1 RALGDS RAPGEF4 RASGRP1 RASL11A RB1CC1 RBM43 RBMS1 RECQL REXO1 RFNG RFX1 RHBDD3 RHBDF1 RHBDL1 RIGI RMDN1 RMND5B RNF24 RNMT RPL21 RPTOR RTL10 S1PR3 SAMD1 SAMD4B SAP130 SBF1 SCAF1 SCAMP2 SCAP SCARB1 SCCPDH SCFD1 SCRIB SDF4 SEC16A SEC23B SEL1L3 SEPTIN2 SERTAD4 SETD6 SF3A2 SF3B4 SH2B1 SH3D19 SH3RF2 SHANK3 SHMT2 SHPRH SHROOM4 SIMC1 SKIC2 SLC12A7 SLC13A3 SLC25A1 SLC25A29 SLC29A4 SLC38A12 SLC6A9 SLC7A1 SLIT2 SLITRK5 SMARCE1 SNAP25 SNAP47 SNAPC2 SNRNP35 SNX3 SNX4 SNX7 SOX10 SP2 SPAG8 SPATA7 SPEF2 SPEN SPHK2 SPP1 SPRYD7 SPTBN1 SRC SRF SRP54 SRRM2 SSR3 STAMBP STRN3 STRN4 STX10 STX4 STXBP6 SUGT1 SULT1C2 SUN1 SYT3 SYTL1 SYVN1 TACC3 TAF4 TAF7 TAFA4 TAOK2 TAP1 TASP1 TBC1D22B TCF3 TECPR2 TECR TERF1 TESK1 TFEB TGFB1 TGIF1 TGM1 THAP1 THAP9 TLE3 TLN1 TLNRD1 TMBIM4 TMEM128 TMEM184B TMEM201 TMEM63B TMEM79 TMEM86B TMEM94 TMSB15B TMX4 TNC TNFAIP3 TNPO2 TOP3A TP53I11 TPRN TRAF7 TRANK1 TRAPPC6B TRIM22 TRIM28 TRIM45 TSLIG1 TSPAN11 TTC27 TTC34 TTI2 TTYH3 TUBG1 TUBGCP6 TZMP1 UBAP2 UBE2M UBE2O UBR4 UCKL1 UCP2 ULK1 UPF1 USE1 USP21 USP36 USP42 USP6NL VARS1 VCPIP1 VPS16 VPS26A VPS37C WDR13 WDR20 WDR41 WDR55 WIZ WNK2 WNT5A XAB2 XDH XPA XPNPEP1 YIF1A YJU2B YTHDF1 ZBTB11 ZBTB12 ZBTB17 ZC3H11A ZC3H18 ZC3H3 ZC3H8 ZCCHC14 ZCCHC4 ZDHHC15 ZDHHC5 ZDHHC8 ZFP1 ZFP37 ZFP69B ZMIZ1 ZNF135 ZNF142 ZNF174 ZNF219 ZNF248 ZNF267 ZNF3 ZNF300 ZNF302 ZNF316 ZNF32 ZNF334 ZNF337 ZNF350 ZNF362 ZNF365 ZNF384 ZNF440 ZNF497 ZNF559 ZNF560 ZNF574 ZNF578 ZNF580 ZNF585B ZNF608 ZNF614 ZNF646 ZNF653 ZNF66 ZNF688 ZNF689 ZNF700 ZNF71 ZNF732 ZNF74 ZNF747 ZNF764 ZNF785 ZNF827 ZNF850 ZNF875 ZRSR2 ZWILCH ZYX ZZEF1

Column: mmc4.xlsx-Joint_DEGs-Unnamed_10
Genes (742): AARS1 ABHD10 ABHD12 ABR ACIN1 ACOT7 ACTL6A ACTR3 ADAM9 ADAMTS7 ADGRE5 ADK AEBP1 AFG1L AGAP6 AGBL3 AIP AK9 AKAP3 AKT1S1 ALG10B ALG12 ALKBH6 ALPL ANAPC13 ANKEF1 ANKHD1-EIF4EBP3 ANKRD54 ANKS3 ANXA2R AOC2 AP1M1 AP3D1 APEX1 ARAF ARFGAP1 ARHGAP17 ARHGAP39 ARHGAP5 ARID1A ARL4D ARL6IP1 ARMC2 ARMC7 ARMCX3 ARSD ARSJ ASAH1 ASB1 ASB6 ASB7 ASCC1 ASH2L ASIC4 ASPNAT ATG16L1 ATG4B ATG4D ATG9A ATG9B ATP6V0E2 ATRAID ATXN2L B2M B4GALT3 BAG2 BCAS2 BCKDK BICRA BLTP3A BOC BRD4 BRK1 BRSK1 BRSK2 BTBD2 C12orf60 C15orf40 C17orf107 C1orf159 C1orf174 C2CD2L C2orf68 C9orf43 CA2 CA5B CABLES2 CAMK2D CAMK2G CAMLG CANX CARD8 CARS1 CAT CC2D2A CCDC124 CCDC142 CCDC171 CCDC25 CCDC69 CCDC71L CCDC80 CCDC97 CCNF CD276 CD81 CDC16 CDC25C CDC42BPB CDC42EP4 CDH26 CDIN1 CDK16 CEL CERK CFAP20DC CGN CHAC1 CHCHD5 CHCHD7 CHERP CIB2 CIC CKAP2 CLDN15 CLN5 CMTM1 CNN2 CNNM2 CNOT12 CNOT3 CNTFR COA8 COPB1 COPZ1 COTL1 CPSF1 CPSF7 CPVL CRY1 CSAD CSF1 CSNK1G2 CSRNP2 CTPS2 CUTA CXCR4 DACT1 DARS1 DCAF1 DCLRE1C DCUN1D3 DDR2 DEDD DENND11 DEPTOR DHX16 DHX30 DHX38 DIP2A DLG1 DMTN DMWD DNASE1L2 DNM2 DOT1L DPH6 DPM3 DPP4 DPYD DPYSL4 DPYSL5 DVL3 DXO ECHDC3 ECI2 ECPAS EFEMP2 EFTUD2 EHD3 EIF3G ELAVL1 ELOVL2 ENDOV EP400 EPHX4 EPN1 ERCC2 ERMARD ETAA1 EVI5L EXTL3 F8 FAM114A2 FAM13C FAM162A FAM193B FAM204A FANCA FARS2 FASN FBRSL1 FBXL16 FBXO3 FBXO36 FBXO45 FBXO46 FGD5 FGF19 FHDC1 FHOD1 FLNA FMNL3 FNDC10 FOXK2 FOXP4 FRMD8 FTCD FZD7 GADD45B GALC GALNTL6 GANC GATAD2A GATB GBX2 GCDH GCN1 GDF9 GGA3 GGACT GLI3 GLIS3 GOLGA5 GPAA1 GPR137 GPRC5B GPSM1 GPT2 GRINA GRK2 GSTM4 GTF3C1 GTF3C6 GXYLT2 H1-10 H1-2 H3-3B HACD2 HDAC4 HERC2 HES5 HEXB HIF1A HIPK2 HLCS HLTF HMG20A HMGXB3 HMMR HNRNPH2 HOXA6 HOXB8 HOXB9 HOXC4 HOXC8 HPX HROB HS3ST3B1 HS6ST2 HSF1 HSP90B1 HSPG2 HUNK ICAM5 ID3 IER5L IFFO2 IFT122 IFT74 IFT81 IKZF2 INPP1 INPP4A INPP5E INPP5J IP6K1 IRF2BP1 ITGA3 ITPK1 ITPR3 ITPRIPL2 IWS1 JDP2 JPH4 KATNB1 KCNC4 KCNIP3 KCNJ4 KCNMA1 KCTD11 KCTD17 KDM3B KDM4B KDM5C KIAA0513 KIF18A KIF26A KIF7 KIZ KLC2 KLF16 KLHDC2 KLHDC8A KLHL27 KMT2D KPNA6 KPTN KXD1 LACC1 LACTB2 LBX1 LDHB LEPROT LIN37 LOXL2 LRFN3 LRP1B LRP4 LRRC73 LTO1 LYRM1 LYRM9 LZIC MAFG MAMDC2 MAN2C1 MAP4K2 MAP7D3 MAZ MBD1 MBD6 MCF2L MCM3AP MED25 MEGF8 METTL8 MFGE8 MFSD1 MGAT3 MGAT4B MGLL MGRN1 MGST3 MICAL2 MLLT1 MLST8 MNS1 MOB3A MPDU1 MPHOSPH8 MPP2 MPZ MREG MRPL32 MRPL46 MRPS14 MRPS33 MRTFA MSANTD2 MSI1 MTA1 MTCL2 MTFMT MUC19 MVB12A MVD MVK MYL12A MYO18A N4BP1 NADK NAPG NAV1 NAXD NBN NCDN NCK2 NCKAP5 NCKAP5L NCS1 NDUFA3 NDUFAF7 NEBL NELFA NELFE NEURL4 NFAM1 NFKBIA NFKBIZ NISCH NKD1 NLRP2 NOP53 NOTCH1 NOTCH3 NPLOC4 NPPC NPY2R NR1H3 NR4A1 NRARP NSD2 NSMCE1 NSMF NSUN7 NTAQ1 NUTM2E NXN OAZ1 ODF2L OGFOD3 OSBPL2 P2RY1 PABPC4L PACS2 PAM16 PANK4 PARP2 PARP3 PATL1 PAX3 PC PCDHAC1 PCDHB6 PCDHB9 PCDHGB4 PCDHGC3 PCED1A PCNX3 PDCL3 PDHB PDPK1 PELP1 PER1 PER2 PEX7 PGP PHF14 PHF2 PHF8 PHGDH PHLDA3 PHRF1 PI4K2B PIDD1 PIGB PIN1 PIP5K1C PKD1 PKMYT1 PKN1 PLCD3 PLCG1 PLEKHF1 PLEKHG2 PLIN3 PLXNB2 PODNL1 POGZ POLE POLG POLR2M POM121 PON2 PPDPF PPP1R12B PRCC PRICKLE2 PRKCB PRMT3 PROSER1 PRR12 PRR3 PRR7 PRRC2A PRSS56 PSMB5 PTBP3 PTCH1 PTMS PTOV1 QPCTL R3HCC1L RAB1A RAD23A RAG1 RALGDS RAPGEF4 RASGRP1 RASL11A RB1CC1 RBM43 RBMS1 RECQL REXO1 RFNG RFX1 RHBDD3 RHBDF1 RHBDL1 RIGI RMDN1 RMND5B RNF24 RNMT RPL21 RPTOR RTL10 S1PR3 SAMD1 SAMD4B SAP130 SBF1 SCAF1 SCAMP2 SCAP SCARB1 SCCPDH SCFD1 SCRIB SDF4 SEC16A SEC23B SEL1L3 SEPTIN2 SERTAD4 SETD6 SF3A2 SF3B4 SH2B1 SH3D19 SH3RF2 SHANK3 SHMT2 SHPRH SHROOM4 SIMC1 SKIC2 SLC12A7 SLC13A3 SLC25A1 SLC25A29 SLC29A4 SLC38A12 SLC6A9 SLC7A1 SLIT2 SLITRK5 SMARCE1 SNAP25 SNAP47 SNAPC2 SNRNP35 SNX3 SNX4 SNX7 SOX10 SP2 SPAG8 SPATA7 SPEF2 SPEN SPHK2 SPP1 SPRYD7 SPTBN1 SRC SRF SRP54 SRRM2 SSR3 STAMBP STRN3 STRN4 STX10 STX4 STXBP6 SUGT1 SULT1C2 SUN1 SYT3 SYTL1 SYVN1 TACC3 TAF4 TAF7 TAFA4 TAOK2 TAP1 TAS2R14 TASP1 TBC1D22B TCF3 TECPR2 TECR TERF1 TESK1 TFEB TGFB1 TGIF1 TGM1 THAP1 THAP9 TLE3 TLN1 TLNRD1 TMBIM4 TMEM128 TMEM184B TMEM201 TMEM63B TMEM79 TMEM86B TMEM94 TMSB15B TMX4 TNC TNFAIP3 TNPO2 TOP3A TP53I11 TPRN TRAF7 TRANK1 TRAPPC6B TRIM22 TRIM28 TRIM45 TSLIG1 TSPAN11 TTC27 TTC34 TTI2 TTYH3 TUBG1 TUBGCP6 TZMP1 UBAP2 UBE2M UBE2O UBR4 UCKL1 UCP2 ULK1 UPF1 USE1 USP21 USP36 USP42 USP6NL VARS1 VCPIP1 VPS16 VPS26A VPS37C WDR13 WDR20 WDR41 WDR55 WIZ WNK2 WNT5A XAB2 XDH XPA XPNPEP1 YIF1A YJU2B YTHDF1 ZBTB11 ZBTB12 ZBTB17 ZC3H11A ZC3H18 ZC3H3 ZC3H8 ZCCHC14 ZCCHC4 ZDHHC15 ZDHHC5 ZDHHC8 ZFP1 ZFP37 ZFP69B ZMIZ1 ZNF135 ZNF142 ZNF174 ZNF219 ZNF248 ZNF267 ZNF3 ZNF300 ZNF302 ZNF316 ZNF32 ZNF334 ZNF337 ZNF350 ZNF362 ZNF365 ZNF384 ZNF440 ZNF497 ZNF559 ZNF560 ZNF574 ZNF578 ZNF580 ZNF585B ZNF608 ZNF614 ZNF646 ZNF653 ZNF66 ZNF688 ZNF689 ZNF700 ZNF71 ZNF732 ZNF74 ZNF747 ZNF764 ZNF785 ZNF827 ZNF850 ZNF875 ZRSR2 ZWILCH ZYX ZZEF1
